Paper: PMC4674356
Source: Rummagene, which extracts columns of genes from supplementary tables. Genes are given as human symbols even where the study used another organism, and not in the table's order.

Column: v1.xml-Table_1-Locus
Genes (11): HLA-A, HLA-B, HLA-C, HLA-DPA1, HLA-DPB1, HLA-DQA1, HLA-DQB1, HLA-DRB1, HLA-DRB3, HLA-DRB4, HLA-DRB5
